Source: Rummagene, which extracts columns of genes from supplementary tables. Genes are given as human symbols even where the study used another organism, and not in the table's order.

Genes (110): ARID3A BCL3 BCLAF1 BDP1 BHLHE40 BRCA1 BRF1 BRF2 CBX3 CCNT2 CEBPB CEBPD CHD1 CHD2 CREB1 CTCF CTCFL E2F1 E2F4 E2F6 EBF1 ELF1 ELK1 ELK4 EP300 ETS1 EZH2 GTF2B GTF2F1 HMGN3 HNF4A HNF4G HSF1 IKZF1 IRF1 IRF3 IRF4 JUN KDM5B MAZ MBD4 MEF2A MEF2C MTA3 MYBL2 MYC NANOG NFATC1 NFE2 NFIC NFYA NFYB NR2C2 NR2F2 PHF8 PML POLR3A POU2F2 POU5F1 PPARGC1A PRDM1 RBBP5 RCOR1 REST RFX5 RUNX3 RXRA SAP30 SETDB1 SIN3A SIRT6 SIX5 SMARCC1 SMARCC2 SMC3 SP1 SP2 SP4 SPI1 SRF STAT1 STAT2 STAT3 STAT5A SUPT20H SUZ12 TAF1 TAF7 TAL1 TBL1XR1 TBP TCF12 TCF3 TCF7L2 TEAD4 THAP1 TRIM28 UBTF USF1 USF2 WRNIP1 YY1 ZBTB33 ZBTB7A ZEB1 ZKSCAN1 ZNF217 ZNF263 ZNF274 ZZZ3
Column: supp_gr.180240.114_Supplemental_Table_7.xls-Sup_Table_7-Supplemental_Table_7_Transcription_factor_binding_sites_overlapping_with_hypermethylated_enhancers_in_MM
Caption: Supplemental Material

Genes (557): ABHD15 ABHD18 ACOXL ADAM8 ADD1 ADGRD1 AGPAT3 AHI1 AKAP13 AKIRIN2 AKR7A2 ALG12 ALOX12 ANGPTL6 ANKRD11 ANKRD13A ANKRD13D ANO6 ARAP1 ARFGAP3 ARGLU1 ARHGAP12 ARHGAP25 ARHGAP27 ARHGEF1 ARHGEF12 ARHGEF7 ARID1B ARID3A ARID5B ARL3 ARMH3 ASH1L ATF7IP ATG4D ATG5 ATP10D ATP11B ATP1A1 ATP8B1 ATXN1 AUP1 AXIN1 B4GALT4 BACC1 BANP BCAR3 BCAT1 BMP2K BTG1 BUB1B BYSL C15orf62 C2orf42 C6orf89 CAMKK2 CAPN2 CAPZB CARMIL1 CARNS1 CARS1 CARS2 CASP7 CASS4 CASTOR1 CBFA2T3 CCDC28B CCDC85C CCND3 CCNY CCR10 CCR2 CD19 CD37 CD59 CD79A CD81 CDC42BPB CDC42EP3 CDK19 CDKAL1 CFAP97 CHI3L2 CHLSN CHML CHSY1 CIAO3 CIRBP CLCN7 CLEC16A CLEC2D CLIC4 CNN2 COL11A2 COL9A2 CORO1B CRADD CRAMP1 CRELD2 CS CSKMT CSTF1 CTBP1 CTSA CTSZ CTTN CTU2 CUX1 CYTH1 DAAM1 DAP DAPK2 DAZAP2 DCDC2B DCLRE1C DDR1 DEDD2 DEK DGLUCY DHTKD1 DHX16 DIAPH1 DNAJC13 DNAJC17 DNM3 DNMT3A DOCK2 DOCK6 DOCK9 DOT1L DSN1 DTX1 DTX4 DUSP2 DYNLT1 DZIP3 E2F1 EEIG1 EFHD2 EGR3 EHD2 EHMT1 EIF2D EIF3G ELK3 ELL3 ELOF1 ELP3 EP400 EPC1 EPN1 EPS15L1 ERC1 ETS1 ETV6 EZR FADS3 FAM53B FBXL18 FBXO10 FCGRT FCHSD2 FCMR FGD2 FGFRL1 FHIP2A FMN1 FMNL3 FOXK1 FRMD8 GALNT2 GAPDH GATD3 GCHFR GGA1 GHRL GIT2 GLB1L GMPR GNA12 GNB1 GOLGA3 GOLGA7 GPR3 GPX4 GRIN2C GRIN3B GRK2 GRK4 HAGHL HARBI1 HDAC4 HDAC7 HDLBP HGSNAT HIVEP2 HNRNPF HSP90AB1 HTRA2 HTT IFFO1 IFT140 IGSF6 IGSF9 IKZF1 IL12RB2 IL4I1 INAVA INPP5D INPPL1 INTS3 IQCC IQSEC1 IRAK3 IRF2 IRF7 ISG20 ITFG1 ITGAL ITGB1 ITGB3 ITPK1 ITPKB ITPR2 ITSN2 JADE2 JAK3 JAZF1 KANK2 KAT6B KCTD5 KIAA0232 KICS2 KIF3B KLF10 KLF13 KLHDC1 KLHDC4 KRI1 LAMC1 LARP4B LAT2 LCP1 LHPP LIMD2 LNPEP LOXL3 LPCAT1 LRCH1 LRCH4 LRIG1 LRP5 LSM7 LYL1 LYN LYSMD1 MAD1L1 MAML2 MAP3K3 MAP3K4 MAP3K5 MARK3 MBNL2 MCM8 MEAF6 MED12L MED29 METTL9 MGAT4B MGAT5 MIDN MPEG1 MPZL1 MS4A7 MTERF4 MTHFD1 MXD3 MYEOV MYL12A MYL12B MYO1C MYO1G MYO5A NAA15 NAB1 NADSYN1 NAV2 NCAPD2 NCK1 NCK2 NCOA2 NCOR2 NDUFAF8 NDUFB10 NECAB3 NEDD4L NEDD9 NEK10 NEK8 NET1 NEURL2 NFATC1 NFIX NFKB1 NFKBIE NFKBIL1 NIN NOP14 NOP53 NOTCH1 NRM NSD1 NSMCE2 NT5C2 NTNG2 NUMB NUP62 OAZ1 OPA1 OPN3 ORAI2 OSBPL3 P2RY11 PACS1 PACSIN2 PAF1 PAQR8 PARP1 PARVB PARVG PBXIP1 PCNX3 PDIA3 PDLIM3 PDP1 PDXK PEAK3 PEX2 PHRF1 PIEZO1 PIGL PIGR PIK3C2B PIM3 PIP4K2A PIPOX PITPNM2 PLCG2 PLEC PLEKHH3 PLIN3 PMVK PNOC POLE2 POU2F1 POU2F2 PPAN PPAN-P2RY11 PPFIA1 PPHLN1 PPP1R16B PPP1R18 PPP2R2D PRDM10 PRELID1 PRKCE PRKRIP1 PRORP PRSS27 PRX PSMB8 PTMA PTP4A2 PTPN7 PTPRCAP PXK QRICH2 QSOX2 RAB11FIP1 RAB24 RAB27A RABEP2 RABGAP1L RAI1 RALB RAP1A RAP2A RAPGEF1 RAPGEF3 RASA3 RCC1 RCN3 RCSD1 RELT RERE RFC2 RGL4 RGS3 RHBDD1 RNASEK RNF166 RNF216 RNF44 RPA2 RPL13 RPL23A RPL37A RPL3L RPS19 RPS2 RPS6KB2 RPTOR RRP12 RSPH3 RUNX3 SAMD4A SAMD7 SBF2 SBNO2 SCNM1 SEC13 SEC61A2 SEL1L3 SEMA4A SEPTIN6 SEPTIN9 SERF2 SERPINF2 SET SFT2D2 SGMS1 SGTA SH2B3 SH3BP1 SH3BP5 SH3GL1 SHKBP1 SHQ1 SIK1 SIK2 SIPA1 SIPA1L3 SLC15A4 SLC25A26 SLC35B2 SLC35F2 SLC38A10 SLC38A12 SLC66A1 SLC75A1 SMAGP SMARCA2 SMARCAL1 SMURF1 SNED1 SNX24 SNX25 SNX29 SNX8 SPG7 SPON2 SPPL2B SPRED2 SQSTM1 SRC ST3GAL3 ST3GAL5 ST6GAL1 STIM1 STK10 STK16 STK17A STK24 STRADA STT3B STX6 SUSD6 SWAP70 SYNGR1 SYNJ2 SYTL3 TAB2 TAGLN2 TAP1 TAP2 TBC1D10A TBC1D22A TBC1D2B TBC1D7 TBCD TBL1XR1 TBL3 TCF12 TFEB THOP1 TIFA TKFC TLCD1 TLX2 TMEM131 TMEM138 TMEM234 TNFAIP8 TNFRSF13B TNIP2 TP53BP2 TP53I13 TRAF1 TRAPPC9 TRIM8 TRMT1 TRMT6 TRPV2 TSPAN5 TSSC4 TTF2 TUBA4A TUBA4B TUBG2 TUBGCP2 TULP4 U2AF2 UBAC2 UBE2O UBE2Z UBXN1 UHRF1 UPP1 UQCC3 USP10 USP7 UXS1 WASF2 WDR81 WHAMM WIPF1 WIPI2 WNT5B WRAP73 XPO6 ZBTB17 ZC3H14 ZCCHC24 ZDHHC21 ZEB1 ZFP36 ZFP36L1 ZHX2 ZMIZ1 ZNF395 ZNF652 ZNF775 ZNF827 ZNF83 ZSWIM1 ZSWIM3 ZSWIM4
Column: supp_gr.180240.114_Supplemental_Table_4.xls-Sup_table_4-Unnamed_1
Caption: Supplemental Material

Paper: PMC4381520
